Paper: PMC5601648
Gene lists read by software from the paper's tables and supplementary files (Rummagene). Names were converted to human gene symbols, whatever the organism studied; row order is not kept.

Column: oncotarget-08-58247.nxml--RT-PCR_primers
Caption: fragments was carried out using AmpliTaq Gold polymerase (Applied Biosystems). The PCR conditions were: **1**  Sequences of primers employed for RT-PCRNameS1PR1S1PR2S1PR3S1PR4S1PR5LPAR1LPAR2LPAR3LPAR4LPAR5G2AGPR4SK1SK2*SPP1SPP2S1p lyaseCERKLPP1LPP2LPP3autotaxinβ-actin
Genes (11): CERK, GPR132, GPR4, LPAR1, LPAR2, LPAR3, LPAR4, LPAR5, PLPP3, SPP1, SPP2
